Source: Rummagene, which extracts columns of genes from supplementary tables. Genes are given as human symbols even where the study used another organism, and not in the table's order.

Genes (7): SLC38A4, ABCB1, ABCG2, SLC2A1, SLC38A2, SLC2A3, SLC38A1
Column: nutrients-13-02587.nxml--Gene

Paper: PMC8399441
